Source: Rummagene, which extracts columns of genes from supplementary tables. Genes are given as human symbols even where the study used another organism, and not in the table's order.

Genes (2026): AASDHPPT, ABCA1, ABCA7, ABCB1, ABCD2, ABCG1, ABHD15, ABHD3, ABHD5, ABHD6, ABLIM1, ABO, ABRAXAS1, ABTB1, ACAA1, ACER2, ACOT4, ACOX1, ACP3, ACSL1, ACSL4, ACSS2, ACTL10, ACTR6, ADAM28, ADAM8, ADAMTSL4, ADAP1, ADAP2, ADCY4, ADCY6, ADGRE2, ADGRE3, ADGRE5, ADGRG3, ADM, ADO, ADRA2A, AEBP1, AEBP2, AFF3, AGER, AGPAT2, AGPAT5, AGTRAP, AHSP, AIF1, AIRIM, AKAP1, AKAP11, AKAP5, ALDH1A2, ALDH5A1, ALG2, ALMS1, ALOX5, ALOX5AP, ALPK1, ALPL, AMIGO1, AMPD2, ANAPC1, ANKDD1A, ANKH, ANKRD13C, ANKRD13D, ANKRD22, ANKS1B, ANP32A, ANPEP, ANXA11, AOAH, AOC2, AOC3, AP5B1, APAF1, APBB1IP, APMAP, APOA1, APOBEC3A, APOBEC3B, APOBR, APOL2, APPL1, AQP10, AQP3, AQP9, ARAP1, ARAP3, ARG1, ARHGAP26, ARHGAP27, ARHGAP31, ARHGAP5, ARHGAP9, ARHGEF11, ARHGEF40, ARID5B, ARL11, ARL4C, ARL8A, ARMC1, ARMC12, ARMH2, ARPC4, ARRB2, ARRDC4, ARV1, ASB14, ASDURF, ASF1B, ASGR2, ASPH, ASPRV1, ASTL, ATG14, ATG16L2, ATG2A, ATOSB, ATP6V0A1, ATP6V0B, ATP6V0D1, ATP6V1B2, ATP8B2, AURKAIP1, AURKB, AURKC, AUTS2, AVIL, AVPI1, AVPR1A, AXIN2, B3GNT5, B3GNT7, B3GNT8, B3GNT9, B4GAT1, B9D2, BACH2, BAIAP2, BANK1, BANP, BASP1, BBS10, BBX, BCAS4, BCAT1, BCKDHB, BCKDK, BCL11A, BCL11B, BCL2, BCL2A1, BCL3, BCL6, BCL7A, BCL9L, BCORL1, BDP1, BEND5, BEX3, BEX5, BGLAP, BICDL2, BIK, BIN3, BIRC3, BLK, BLM, BLNK, BMERB1, BMX, BOLA1, BORCS8, BPI, BRI3, BRICD5, BRMS1, BST1, BTLA, BTN3A2, BTNL3, BTNL8, C10orf105, C11orf65, C12orf75, C15orf62, C17orf107, C19orf33, C19orf38, C1QTNF12, C1R, C1RL, C1orf115, C1orf116, C1orf198, C1orf54, C20orf96, C3orf62, C5AR1, C5AR2, C8orf88, CA1, CA11, CA4, CACNA1H, CADM4, CALHM6, CAMK2D, CAMK2N1, CAMK4, CAMKK1, CAMKK2, CAMP, CANT1, CAPN12, CAPN5, CAPNS2, CARD9, CARF, CARS2, CASD1, CASP5, CASP8AP2, CASS4, CATIP, CATSPERH, CAV2, CAVIN3, CBFA2T3, CBFB, CBLN3, CCDC125, CCDC152, CCDC17, CCDC3, CCDC50, CCDC71L, CCDC88B, CCDC9, CCDC9B, CCL20, CCL28, CCL3, CCL4, CCM2, CCN3, CCNB1IP1, CCNJL, CCR1, CCR3, CCR4, CCR5, CCR6, CCR7, CCT2, CD14, CD163L1, CD177, CD180, CD19, CD1E, CD200, CD200R1, CD22, CD24, CD28, CD2AP, CD300H, CD300LB, CD300LF, CD3D, CD40, CD40LG, CD5, CD58, CD59, CD63, CD79A, CD79B, CD8A, CD93, CD96, CDA, CDC14A, CDC23, CDC34, CDC42EP2, CDCA7L, CDIN1, CDK3, CDK5RAP3, CDKN1C, CDKN2AIP, CDR2, CEACAM1, CEACAM3, CEACAM4, CEBPB, CEBPD, CEBPE, CENPC, CENPS, CENPV, CEP19, CEP295NL, CEP63, CEP72, CES1, CFAP119, CFAP45, CFAP92, CFAP97, CFH, CFL2, CFLAR, CFP, CHAMP1, CHD6, CHI3L1, CHKA, CHMP2A, CHPF, CHPF2, CHRNA10, CHST13, CHST15, CHST8, CHSY1, CHURC1-FNTB, CIMAP1A, CIMAP1B, CIRSR, CITED4, CKAP4, CKS1B, CLDN9, CLEC18A, CLEC18B, CLEC2B, CLEC2L, CLEC4A, CLEC4D, CLEC4E, CLEC7A, CLEC9A, CLTB, CLTCL1, CLVS1, CMTM2, CNN1, CNN2, CNNM2, CNOT6L, CNPY3, CNR2, CNTNAP3, CNTNAP3C, COBLL1, COCH, COG2, COG6, COL10A1, COL18A1, COL7A1, COL9A2, COL9A3, COLGALT1, COP1, CORO2B, COX10, COXFA4L3, CPD, CPEB2, CPPED1, CPT1B, CR1, CR2, CRB2, CREB3L2, CREB5, CREM, CRISPLD2, CRK, CRY1, CRYM, CSAD, CSF2RA, CSF2RB, CSF3R, CSNK1A1L, CSNK1D, CSRNP1, CSTF2T, CTPS1, CTRC, CTSO, CTSW, CUEDC1, CX3CR1, CXCL1, CXCL10, CXCL16, CXCL5, CXCL6, CXCL8, CXCR1, CXCR2, CXCR3, CXCR5, CXCR6, CYBC1, CYP27A1, CYP2U1, CYP4F12, CYP4F3, CYP51A1, CYSTM1, CYTH3, CYTH4, CYYR1, DAAM2, DACT1, DAPK2, DAPK3, DBR1, DCDC2B, DCK, DDAH1, DDAH2, DDHD2, DDIT3, DDX18, DDX20, DDX24, DDX60, DDX60L, DEDD2, DEF8, DEFA3, DENND11, DENND3, DENND5A, DENND5B, DGAT2, DGLUCY, DHRS12, DHRS13, DHRS3, DHRS9, DHX34, DIPK1A, DIRAS1, DLEC1, DLG5, DNAAF2, DNAH17, DNAJB9, DNAJC19, DNAJC25-GNG10, DNAJC3, DNM1, DNTTIP1, DOCK4, DOCK5, DOCK9, DOK3, DOK4, DPEP2, DPEP3, DPP4, DPY19L4, DPYS, DRC1, DRC12, DRICH1, DSC2, DTX2, DUS2, DUSP1, DUSP16, DUSP18, DUSP8, DYNLT4, DYRK2, DYSF, E2F1, EBF1, ECE1, ECHDC3, ECM1, EDARADD, EDEM1, EEF1A1, EEF1B2, EEF2, EEIG1, EEPD1, EFCAB12, EFHD2, EFNA1, EGLN1, EGLN2, EGR1, EGR2, EGR3, EHBP1L1, EID1, EID2, EID3, EIF2AK3, EIF3C, EIF4EBP3, EIF5A2, ELAC1, ELAPOR1, ELF1, ELK4, ELL, ELMO3, EMILIN1, ENC1, ENKD1, ENPP4, ENPP5, ENTPD1, ENTPD2, EOMES, EPB41L2, EPB42, EPDR1, EPHA4, EPHB1, ERFE, ERGIC1, ESYT1, ETDC, ETS1, ETS2, ETV3, EXOC3L1, EXOC6, EXTL3, F12, F2RL1, F5, F8A1, F8A2, FAAH, FAM111B, FAM114A1, FAM133B, FAM13A, FAM151B, FAM167A, FAM167B, FAM169A, FAM174B, FAM193B, FAM209A, FAM209B, FAM20B, FAM20C, FAM216A, FAM241B, FAM3C, FAM3D, FAM43A, FAM53C, FAM89A, FANCF, FARP2, FASLG, FASTKD2, FBLN5, FBXL13, FBXL14, FBXL16, FBXL18, FBXL5, FBXO16, FBXO2, FBXO5, FBXO8, FBXW8, FCAR, FCER1A, FCER2, FCGR1A, FCGR2A, FCGR3B, FCGRT, FCHO2, FCMR, FCRL1, FCRL2, FCRL3, FCRLA, FDX1, FDX2, FES, FFAR2, FGD1, FGD3, FGD4, FGFBP1, FGR, FHL1, FHL3, FIGNL1, FKBP9, FKBPL, FLOT1, FLOT2, FMNL1, FN3K, FNIP1, FNTB, FOLR3, FOS, FOSB, FPR1, FPR2, FRAT1, FRAT2, FRMD3, FRY, FSTL3, FUT7, FUZ, FYCO1, G0S2, GAA, GAB2, GABARAP, GABRR2, GADD45G, GALK1, GALNT14, GAS2, GATD3, GBGT1, GCA, GCM1, GCNT1, GCNT4, GCNT7, GCOM1, GDPD3, GEMIN4, GEMIN6, GGT5, GHRL, GIMAP1-GIMAP5, GIMAP2, GIMAP5, GIMAP6, GIMAP7, GINS3, GIT2, GK, GKAP1, GLB1L, GLB1L2, GLIPR2, GLMN, GLO1, GLT1D1, GLUL, GLYATL2, GMFG, GNA12, GNAL, GNB2, GNG10, GNG13, GOLGA4, GOLGA6L9, GP1BB, GP5, GPALPP1, GPAT3, GPATCH2, GPATCH8, GPER1, GPR15, GPR160, GPR162, GPR171, GPR18, GPR183, GPR25, GPR27, GPR37L1, GPRC5D, GPRIN3, GPX3, GRAMD1A, GRAMD2B, GRB10, GRIN3B, GRIP2, GRK4, GSPT2, GSTM1, GSTM5, GTF2H3, GZMK, H2AC13, H2AC16, H2AC20, H2BC13, H2BC18, H3C3, H3C4, H3C7, H4C14, H4C3, H4C4, HACD2, HAL, HARBI1, HAUS4, HBEGF, HBG2, HBZ, HCAR2, HCAR3, HCCS, HCFC2, HCK, HCLS1, HDAC4, HDAC7, HDC, HECW2, HES1, HEY1, HIBADH, HIP1, HIRIP3, HK3, HLA-DOA, HLA-DOB, HLA-DPA1, HLA-DQA1, HLA-DQA2, HLA-DQB1, HLA-DQB2, HLA-DRA, HLA-G, HLX, HM13, HNRNPA1, HNRNPA1L3, HNRNPDL, HOMER3, HOPX, HOXB4, HP, HPS5, HRH2, HS1BP3, HSD3B7, HSDL2, HSF4, HSFX4, HSPA13, HSPA1A, HSPA6, HSPB3, HSPBAP1, HSPE1, HYCC2, HYLS1, IBA57, IBTK, ICAM1, ICAM3, ID1, ID2, ID3, IER5L, IFI44L, IFITM10, IFITM2, IFITM3, IFNAR1, IFNG, IFNGR2, IFNLR1, IFRD1, IFT54, IGF1R, IGF2R, IGFBP4, IGIP, IGLL5, IGSF6, IKBIP, IKZF2, IL10RB, IL12A, IL12RB2, IL13RA1, IL17RA, IL18RAP, IL1R1, IL1R2, IL1RAP, IL1RN, IL23A, IL24, IL27, IL2RB, IL4R, IL6R, IL7R, IMMP2L, IMPA2, IMPDH1, INAFM1, INCENP, INKA2, INPP4B, INPP5A, INSL3, INTS3, IP6K1, IQCN, IRAG1, IRAK3, IRF7, IRS1, IRS2, ISL2, ITGA5, ITGAM, ITGAX, ITGB1BP2, ITGB3BP, ITK, ITM2A, ITM2C, ITPK1, ITPKC, ITPR1, JADE1, JADE3, JAK3, JAML, JCHAIN, JDP2, JMJD6, JMY, JPT1, JRKL, JUND, KAT6B, KAT8, KATNBL1, KAZN, KBTBD8, KCNA3, KCND1, KCNE3, KCNG1, KCNH3, KCNH7, KCNJ15, KCNJ2, KCNK7, KCNRG, KCNS1, KDELR3, KDM4B, KDM6B, KIAA0040, KIAA0232, KIF13A, KIF19, KIF24, KIF27, KIF5C, KIR2DL3, KIR2DS4, KIR3DL1, KISS1R, KLF12, KLF16, KLF5, KLHL14, KLHL2, KLHL28, KLHL9, KLRB1, KNOP1, KPNA5, KREMEN1, KRT23, KRT86, KTI12, KY, LAMP2, LAMP5, LAMTOR4, LAPTM5, LARGE2, LAT2, LATS1, LAX1, LBH, LBR, LCAT, LCN10, LCN8, LCNL1, LDHB, LDLRAD3, LETM2, LGALS9C, LHFPL2, LILRA1, LILRA2, LILRA5, LILRA6, LILRB2, LILRB3, LIMK2, LIN37, LIN7A, LINGO3, LIPH, LIPN, LIPT2, LITAF, LMAN1, LMBR1, LMNB1, LMTK1, LOC102724428, LOC102724594, LOXL1, LPAR2, LPCAT2, LRCH4, LRFN1, LRG1, LRIG1, LRP12, LRP3, LRRC25, LRRC39, LRRC3C, LRRC4, LRRC40, LRRC46, LRRC58, LRRC61, LRRK2, LRRN3, LRWD1, LSP1, LST1, LTB4R, LTBR, LTC4S, LTF, LTK, LY6G5B, LY6G6C, LY6G6D, LY9, LY96, LYG1, LYPD2, LYPD4, LYSMD1, LYVE1, MACROH2A1, MADCAM1, MAEA, MAEL, MAF, MAGEE1, MAGI2, MAK, MAMDC4, MAN1C1, MANSC1, MAP1LC3A, MAP2K2, MAP2K4, MAP3K11, MAP3K3, MAP4K4, MAP7, MAPK14, MAPK3, MAPRE3, MARCKS, MARK2, MARS2, MAST3, MB21D2, MBD6, MBLAC2, MBOAT2, MBOAT7, MCAT, MCEMP1, MCF2L2, MCM9, MCOLN1, MCPH1, MCTP2, MDFIC, MED25, MEFV, MEGF9, METTL25, METTL8, MEX3C, MFHAS1, MGAM, MGAT2, MIA, MICAL1, MICAL2, MICAL3, MIDN, MIIP, MILR1, MINPP1, MIPEP, MIS12, MIS18A, MKNK1, MKRN2, MLC1, MLF2, MLKL, MLLT1, MME, MMP25, MMP9, MNDA, MOB3A, MOCS1, MOCS3, MOV10L1, MPPE1, MPZ, MPZL1, MPZL2, MPZL3, MRAP, MRM1, MRM2, MROH6, MRPL19, MRPL28, MRPL39, MRPL50, MRPS18C, MS4A1, MS4A4E, MSANTD4, MSI2, MSL1, MSL3, MSR1, MSRB1, MSRB2, MTARC1, MTFP1, MTHFS, MTRFR, MTX1, MUC1, MVP, MX2, MXD1, MXD3, MYADM, MYBL1, MYBPC3, MYBPH, MYH10, MYH11, MYL4, MYO1F, MYO5C, MYO6, MYO9A, MYO9B, MZB1, N4BP2, NAA15, NABP1, NADK, NAIP, NAMPT, NAP1L5, NARF, NARS2, NAT1, NATD1, NBEAL2, NBPF1, NCAPH2, NCF1, NCF2, NCF4, NCKAP5L, NCLN, NDUFAF3, NECAB2, NECTIN1, NELL2, NEU1, NEURL2, NFAM1, NFE2, NFIL3, NHERF4, NHS, NHSL2, NIBAN1, NIBAN3, NINJ1, NIPA1, NKRF, NKX3-1, NKX6-2, NLGN3, NLRC4, NLRP12, NLRP6, NLRX1, NME4, NME8, NMNAT3, NOC3L, NOCT, NOD2, NOG, NOL11, NOL3, NOTCH1, NOTCH2NLR, NPDC1, NPIPA7, NPL, NQO2, NR1D2, NR3C2, NR6A1, NRBF2, NRIP1, NRIP2, NSFL1C, NSG1, NSMCE3, NSUN7, NT5C1B-RDH14, NT5C2, NT5E, NTN4, NTNG2, NUAK2, NUBPL, NUDT15, NUDT16, NUDT8, NUFIP1, NUGGC, NUMB, NUP214, NUP35, OAS3, OAZ2, OAZ3, OBI1, OCIAD2, OCM, OGFRL1, OLAH, OLFM1, OLIG1, OMG, OPLAH, OPRL1, ORM1, OS9, OSBPL10, OSBPL1A, OSBPL2, OSCAR, OSGIN1, OSM, OTUD4, OTUD6B, OTX1, OXER1, OXSM, OXTR, P2RX5, P2RY10, P2RY13, P2RY8, PABPN1L, PACSIN2, PADI2, PADI4, PAICS, PAIP1, PAK1, PAK2, PALB2, PALM2AKAP2, PAM16, PANK2, PANX2, PAPLN, PAQR6, PARD6G, PARM1, PARVG, PATJ, PAX5, PCBP3, PCYOX1, PCYT1A, PDCD7, PDE12, PDE4D, PDE4DIP, PDGFD, PDIK1L, PDLIM7, PDXK, PEAK3, PECAM1, PEG10, PELI1, PERP, PEX12, PF4V1, PFKFB2, PFKFB3, PFKFB4, PGAP2, PGAP6, PGBD2, PGD, PGGHG, PGLYRP1, PGS1, PHACTR1, PHACTR2, PHC2, PHF21A, PHF24, PHF6, PHKA2, PHLDB2, PHLPP2, PHOSPHO1, PI3, PICALM, PIGK, PIGL, PIGW, PIGX, PIGY, PIK3CD, PIK3IP1, PIK3R1, PIK3R4, PIM3, PINK1, PINX1, PIP5K1B, PISD, PJA1, PKD2L2, PLAAT2, PLAUR, PLB1, PLBD1, PLCB2, PLCL1, PLEKHG1, PLEKHG3, PLEKHM1, PLEKHO2, PLIN3, PLIN4, PLIN5, PLK3, PLPP5, PLPPR2, PLXNC1, PNMT, PNP, PNPLA1, POC1A, POFUT4, POGLUT3, POLN, POLR1F, POR, POU2AF1, PPCDC, PPIL1, PPM1F, PPP1R12B, PPP1R16B, PPP1R3B, PPP2R3B, PPP2R5A, PPP4R1, PRAG1, PRAM1, PRAP1, PRDM4, PREX1, PRIM1, PRIM2, PRKCE, PRKCH, PRKCZ, PRMT2IP, PRMT5, PRMT6, PRMT9, PRNP, PROK2, PROM1, PRPS1, PRPS2, PRR13, PRR33, PRRG4, PRSS36, PSEN1, PSMB3, PSMD13, PSMD14, PSMD4, PSPN, PSTPIP1, PTAFR, PTEN, PTER, PTGDR2, PTGES, PTGS2, PTPN4, PTPN6, PTPRM, PTPRN, PTTG2, PVRIG, PXN, PYCARD, PYGL, PYGM, PYURF, QPCT, QPRT, QRSL1, QSOX1, QTGAL, R3HDM4, RAB11FIP1, RAB11FIP5, RAB20, RAB24, RAB30, RAB36, RAB39B, RAB3D, RAB40C, RADX, RAF1, RALB, RALBP1, RALGAPA2, RALGPS2, RAMP3, RANBP6, RAPGEF6, RAPSN, RARA, RASGRF2, RASGRP1, RASGRP3, RASGRP4, RASSF2, RBAK, RBAK-RBAKDN, RBBP9, RBKS, RBL2, RBM11, RBM43, RBM47, RBP7, RBPJ, RCAN3, RCN2, RCN3, RCVRN, RD3L, RDH14, RDH5, RECK, RELT, REM2, RENBP, REPS2, RETN, RFX2, RFX5, RFX7, RFXAP, RGL2, RGL3, RGL4, RGMB, RGS1, RGS14, RGS2, RHBDL1, RHOG, RHOH, RIGI, RIN3, RIOK2, RNASE3, RNASEK, RNASEL, RNASET2, RNF112, RNF125, RNF13, RNF130, RNF135, RNF141, RNF144B, RNF149, RNF175, RNF19B, RNF212B, RNF227, RNF24, RNF39, RNF6, RNMT, ROPN1L, RORA, RORC, RPGRIP1, RPL10, RPL10A, RPL23A, RPL27, RPL30, RPL35A, RPP38, RPS12, RPS21, RPS27, RPS28, RPS29, RPS6KA1, RRAGD, RRAS2, RRP12, RRP15, RRP1B, RSAD2, RSPH10B, RSPH3, RTF2, RTKN2, RTL6, RTN3, RUBCNL, RUFY4, RUNX3, RUSC2, RWDD2A, RXFP4, RXRA, S100A1, S100A11, S100A12, S100A13, S100A8, S100A9, S100B, S1PR1, S1PR4, SACS, SAP25, SBNO2, SC5D, SCART1, SCD, SCD5, SCGB1C1, SCGB3A2, SCLT1, SCO2, SCRN1, SDCBP, SEBOX, SECTM1, SEL1L3, SELENOO, SELL, SELPLG, SEMA3B, SEMA4A, SEMA4C, SEMA6B, SERHL2, SERINC2, SERPINA1, SERPINB1, SERPINI1, SERTAD3, SESN2, SETBP1, SFN, SFXN5, SGK1, SGPP1, SH2B2, SH2D1A, SH2D1B, SH2D2A, SH2D3C, SH3BP2, SH3TC2, SHISA5, SHKBP1, SHQ1, SHROOM1, SIGLEC5, SIGLEC7, SIGLEC9, SIMC1, SINHCAF, SIPA1L2, SIPA1L3, SIRAL2, SIRPA, SIRPB1, SIRPB2, SIRPD, SIRPG, SIRT6, SIT1, SKIC2, SKIC3, SLAIN1, SLC10A7, SLC11A1, SLC12A2, SLC12A9, SLC15A3, SLC15A4, SLC16A3, SLC16A5, SLC16A7, SLC19A1, SLC19A2, SLC22A1, SLC22A15, SLC22A4, SLC24A4, SLC25A12, SLC25A29, SLC25A32, SLC25A37, SLC25A44, SLC25A51, SLC26A8, SLC29A4, SLC2A14, SLC2A3, SLC35D3, SLC35F2, SLC37A3, SLC38A1, SLC39A10, SLC39A8, SLC41A1, SLC43A2, SLC45A4, SLC49A3, SLC4A10, SLC4A4, SLC51A, SLC5A9, SLC66A2, SLC67A1, SLC6A6, SLC7A5, SLC7A7, SLC8A1, SLC9A8, SLFN5, SLPI, SMAD5, SMAD7, SMAP2, SMARCD3, SMG8, SMIM13, SMIM5, SMN2, SMPDL3B, SNRNP27, SNX10, SNX25, SOCS3, SOFU1, SORL1, SP4, SPACA6, SPACA9, SPACDR, SPATA2L, SPATA45, SPDYC, SPI1, SPIB, SPIDR, SPINK8, SPINT1, SPOCK2, SRPK1, SRR, SSH2, SSH3, ST20-MTHFS, ST3GAL2, ST3GAL6, ST6GALNAC2, ST8SIA4, STAB1, STAG3, STAP1, STARD10, STARD4, STAT5A, STAT5B, STEAP4, STRBP, STX10, STX3, STYXL1, SUCLG2, SUCNR1, SULF2, SULT1A1, SULT1A2, SULT1B1, SUSD2, SWAP70, SYCP3, SYP, TACC3, TACSTD2, TAF4B, TALDO1, TAMALIN, TAPBP, TAS2R40, TASL, TASOR2, TBC1D10B, TBC1D31, TBC1D3L, TBCCD1, TBKBP1, TBL1X, TBXAS1, TCAF1, TCAF2, TCAP, TCEAL1, TCEAL3, TCF12, TCF7, TCIRG1, TCL1A, TCL1B, TCN1, TCTN3, TDP1, TECPR2, TEFM, TERB2, TESPA1, TET2, TEX54, TFAM, TFEB, TGFA, TGFBR3, TGM3, THBD, THBS3, THEMIS, THEMIS2, THNSL1, THNSL2, THOC3, THUMPD3, TIGD2, TIGD3, TIMELESS, TIMP2, TIPE2, TKT, TLE1, TLE3, TLR1, TLR2, TLR4, TLR6, TLR8, TLR9, TM4SF1, TMA16, TMC4, TMCC1, TMCC3, TMED7, TMEM120A, TMEM121B, TMEM123, TMEM126B, TMEM132A, TMEM14A, TMEM150B, TMEM154, TMEM156, TMEM176A, TMEM176B, TMEM177, TMEM191B, TMEM191C, TMEM204, TMEM234, TMEM238, TMEM263, TMEM272, TMEM38B, TMEM45B, TMEM71, TMEM86B, TMEM88, TMPO, TMT1B, TMTC1, TNF, TNFAIP2, TNFAIP3, TNFAIP6, TNFRSF10C, TNFRSF12A, TNFRSF13B, TNFRSF13C, TNFRSF17, TNFRSF1A, TNFRSF1B, TNFRSF9, TNFSF13B, TNFSF14, TNIP1, TNNI2, TNNT1, TOGARAM1, TOM1, TOMM70, TOR1AIP2, TOX, TOX2, TP53I11, TP53INP2, TPCN2, TPD52, TPD52L2, TPST1, TRABD, TRAF5, TRAPPC14, TRAPPC2B, TRAT1, TREM1, TREML2, TRIB1, TRIB3, TRIM10, TRIM25, TRIM27, TRIM32, TRIM40, TRIM61, TRIM68, TRIM7, TRIP6, TRMT10C, TRMT5, TRPM6, TRUB1, TSEN34, TSHZ1, TSHZ3, TSKS, TSLIG3B, TSPAN13, TSPAN16, TSPO, TSR1, TSSK4, TTC24, TTC9B, TTLL4, TUBA1A, TUBB2A, TUBE1, TUFT1, TUSC1, TUT7, TWIST2, TXLNG, TXN, TXNDC5, TYK2, TYMP, TYROBP, UBALD2, UBASH3A, UBE2B, UBE2D1, UBE2R2, UBE3A, UBE3C, UBIAD1, UBTD1, UBXN2B, UGDH, ULK1, UNC5A, UNC93B1, UNG, UPK1A, UPK3B, UPK3BL1, UPP1, USB1, USP15, USP32, USP4, USP45, USP54, USP6NL, UST, UTP23, UTP25, UTS2, VASP, VCPKMT, VEGFA, VEGFC, VENTX, VMP1, VNN1, VNN2, VPREB3, VPS37C, VPS9D1, VSIG1, VSIG4, VSIR, VSTM1, WAS, WDFY3, WDR3, WDR89, WFIKKN1, WHRN, WLS, WNT1, WNT7A, WWC3, WWOX, WWP2, XKR3, XKR8, XPO4, XPO6, XYLT1, YES1, YIPF1, YPEL3, ZBTB1, ZBTB10, ZBTB16, ZBTB33, ZBTB41, ZBTB47, ZBTB48, ZBTB5, ZBTB6, ZBTB9, ZC3H3, ZCCHC4, ZDHHC18, ZDHHC19, ZDHHC2, ZFP3, ZFP30, ZFP36L1, ZFP36L2, ZFP41, ZFP62, ZFP82, ZFTRAF1, ZFYVE16, ZHX1, ZHX3, ZIK1, ZKSCAN2, ZMYND15, ZNF10, ZNF107, ZNF134, ZNF146, ZNF154, ZNF17, ZNF181, ZNF184, ZNF200, ZNF219, ZNF22, ZNF253, ZNF268, ZNF273, ZNF28, ZNF286A, ZNF304, ZNF329, ZNF331, ZNF333, ZNF341, ZNF35, ZNF354B, ZNF354C, ZNF37A, ZNF395, ZNF404, ZNF416, ZNF419, ZNF420, ZNF429, ZNF43, ZNF430, ZNF436, ZNF439, ZNF441, ZNF467, ZNF502, ZNF510, ZNF516, ZNF525, ZNF526, ZNF530, ZNF540, ZNF543, ZNF549, ZNF550, ZNF551, ZNF567, ZNF570, ZNF571, ZNF582, ZNF609, ZNF624, ZNF644, ZNF649, ZNF674, ZNF675, ZNF71, ZNF737, ZNF746, ZNF761, ZNF763, ZNF773, ZNF786, ZNF787, ZNF79, ZNF792, ZNF813, ZNF816, ZNF829, ZNF831, ZNF845, ZNF91, ZNF92, ZNG1F, ZSCAN12, ZSCAN21, ZSWIM3, ZW10, ZXDA, ZXDB, ZZZ3
Column: 41598_2024_60945_MOESM1_ESM.xls-TableS1-GeneID

Paper: PMC11068872 (part 1 of 4)
